Paper: PMC12237219
Gene lists read by software from the paper's tables and supplementary files (Rummagene). Names were converted to human gene symbols, whatever the organism studied; row order is not kept.

Column: DMCN-67-1095.nxml-TABLE_1-Gene_microdel
Genes (7): EP300, CHD7, KMT2B, KMT2D, ZMYND11, H1-4, MORC2
